Source: Rummagene, which extracts columns of genes from supplementary tables. Genes are given as human symbols even where the study used another organism, and not in the table's order.

Genes (126): ADA2, ADAMTS13, ADAMTS16, ADGRG2, ADM, AGER, AGR2, APOE, AREG, ART3, BAG3, BCAM, BCAN, BRK1, C7, CA14, CA4, CALCA, CBLIF, CD248, CD34, CDCP1, CEACAM5, CEACAM6, CELA2A, CHAD, CNDP1, COL24A1, CPA2, CRH, CRISP3, CRTAC1, CTHRC1, CTRC, DCXR, DDC, DKK4, DSG4, EDA2R, EGFR, EPHA4, FAP, FASLG, FCRL1, FGFBP1, FGFBP2, FLT3, GALNT5, GALNT7, GDF15, GFAP, GP2, GZMA, HAVCR1, HGF, HPGDS, ICAM3, ICAM5, IGFBP3, IGFBP7, IL22, IL33R, IL6, ITGA2, ITGAM, ITGAV, IZUMO1, KIT, KLK3, KLK4, KRT19, LCP1, LRRN1, LRTM2, LTBP2, LTO1, MEP1B, MEPE, MET, MMP10, MMP12, MMP9, NCAN, NEFL, NPPB, NTF4, OCLN, ODAM, OPTC, PEPD, PRG3, PRSS8, PTGR1, PTN, RBFOX3, REG3G, REN, SCG2, SCG3, SCGB1A1, SCGB3A1, SDC4, SELENOP, SELL, SEZ6L, SFRP1, SFTPD, SKAP1, SLITRK1, SLITRK2, SOST, SPOCK1, SPON1, SPP1, TFF3, TNC, TNFRSF10B, TNFRSF6B, TNN, TNR, TPK1, TTR, TXNDC15, VGF, WFDC2, XG
Column: media-3.xlsx-Table_S4-Unnamed_2; media-3.xlsx-Table_S4-Unnamed_4
Caption: The normalized proteomic expression (NPX) data encompassed 2,923 proteins (**Supplementary Table 1**)

Paper: PMC10775323
